Paper: PMC4288976
Gene lists read by software from the paper's tables and supplementary files (Rummagene). Names were converted to human gene symbols, whatever the organism studied; row order is not kept.

Column: v1.xml-Table_1-Symbol
Genes (13): SLC6A3 DBH DRD1 DRD4 DRD3 DDC ANKK1 CSNK1E COMT PPP1R1B TH DRD5 DRD2
